Paper: PMC8578027 (part 2 of 4)
Gene lists read by software from the paper's tables and supplementary files (Rummagene). Names were converted to human gene symbols, whatever the organism studied; row order is not kept.

Column: mmc13.xlsx-EGFP-CoV2-NSP3-Table_S3_EGFP-IP_result_of_CoV2-NSP3-CS
Caption: Supplementary Table S3
Genes (1226): AAMP, ABCD3, ABCF1, ABHD12, ABHD18, ACIN1, ACLY, ACSL3, ACTB, ACTL6A, ADAR, AGK, AGO2, AHCY, AIFM1, AIMP1, AIP, AKAP17A, AKAP8, AKAP8L, ALDH18A1, ALDH7A1, ALG1, AMFR, AMMECR1, ANAPC10, ANKLE2, ANKRD13A, ANLN, ANXA2, AP3D1, APLP2, ARFGEF2, ARG1, ARGLU1, ARHGEF2, ARL6IP5, ARMCX3, ARPC3, ARV1, ASPH, ATAD3A, ATAD3B, ATG9A, ATM, ATOX1, ATP1A1, ATP2A2, ATP2B1, ATP2C1, ATP5F1A, ATP5F1C, ATP5F1D, ATP5F1E, ATP5MC3, ATP5ME, ATP5MF, ATP5MG, ATP5MK, ATP5PB, ATP5PD, ATP5PF, ATP5PO, ATP6V1H, ATR, ATXN2L, AUP1, AURKA, AURKB, B3GAT3, B4GAT1, BAG2, BCAP31, BCLAF1, BET1, BMS1, BOLA1, BOLA2, BOP1, BRD9, BRI3, BRIX1, BUB3, BUD13, BUD23, BUD31, BYSL, BZW2, C1QBP, C1orf35, C8orf33, CACTIN, CACYBP, CAD, CALML5, CAND1, CANX, CAPZA1, CAPZB, CARM1, CARS1, CASP14, CAT, CBS, CBX3, CBX4, CBX6, CCDC124, CCDC137, CCDC47, CCDC59, CCDC8, CCDC86, CCNB1, CCT2, CCT4, CCT5, CCT6A, CCT7, CCT8, CDC20, CDC42, CDC42EP1, CDC5L, CDC7, CDC73, CDIPT, CDK11B, CDK12, CDK4, CDK5RAP3, CDKAL1, CDKN2A, CDKN2AIP, CDS2, CENATAC, CEP170, CEPT1, CERS1, CERS2, CERS5, CFAP97, CFL1, CHCHD1, CHD1, CHEK1, CHERP, CHMP1A, CHP1, CHPT1, CHTOP, CIP2A, CIRSR, CISD2, CKAP2, CKAP4, CKB, CLCC1, CLGN, CLK3, CLTA, CLTC, CMC4, CMTM6, CNIH4, CNN2, CNN3, COA5, COPA, COPB1, COPB2, COX17, COX4I1, COXFA4, CPOX, CPSF1, CPSF2, CPSF3, CPSF4, CPSF6, CPSF7, CPT1A, CRIPT, CRKL, CSDE1, CSE1L, CSK, CSNK1E, CSNK2A1, CSRP2, CSTB, CSTF1, CTNND1, CTPS1, CTTN, CWC15, CWC22, CWC25, CWF19L2, CYFIP1, CYP51A1, DARS1, DAZAP2, DCAF13, DCAF7, DCAF8, DCD, DCTPP1, DCUN1D5, DDB1, DDOST, DDX1, DDX17, DDX18, DDX20, DDX21, DDX3X, DDX41, DDX46, DDX47, DDX49, DDX5, DDX54, DDX56, DECR2, DEK, DERL1, DERL2, DFFA, DHCR24, DHCR7, DHRS7B, DHX15, DHX16, DHX30, DHX35, DHX36, DHX37, DHX8, DHX9, DIMT1, DIPK1B, DIPK2A, DKC1, DNAAF5, DNAJA1, DNAJA2, DNAJB11, DNAJB2, DNAJB6, DNAJC10, DNAJC11, DNAJC7, DNAJC9, DNTTIP2, DPM1, DRG1, DSC1, DSG1, DSP, DSTN, DUSP11, DUT, DYNC1H1, DYNC1LI1, DYNC2I1, DYNLL1, DYNLRB1, EBP, ECPAS, ECT2, EDF1, EEF1A1, EEF1D, EEF1G, EEF2, EFTUD2, EI24, EIF1AX, EIF2B1, EIF2B3, EIF2B4, EIF2B5, EIF2S3, EIF3D, EIF4A1, EIF4A3, EIF5A, EIF5B, EIF6, ELAVL1, ELOA, ELOC, ELOF1, ELOVL1, EMD, ENKD1, ENO1, ENY2, EPB41L5, EPM2A, EPRS1, ERAL1, ERH, ERLEC1, ERLIN2, ERP44, ESF1, ESS2, ESYT1, ESYT2, EVI5L, EXD2, EXOSC3, EXOSC6, FADS2, FAF2, FAM120A, FAM133B, FAM161A, FAM32A, FANCD2, FANCI, FAR1, FARSA, FARSB, FASN, FAU, FBL, FBXO22, FCF1, FDFT1, FHL2, FIP1L1, FIRRM, FKBP8, FLNA, FN3KRP, FOXF2, FRG1, FSAF1, FUBP3, FUS, FXR1, FXR2, FYTTD1, GADD45GIP1, GALNT1, GAPDH, GART, GATA6, GCLM, GCN1, GGCT, GLUD1, GLYR1, GMPS, GNB1L, GNL3, GNL3L, GOLGA4, GOLT1B, GOSR2, GPAT4, GPATCH4, GPHRB, GPRASP2, GRB2, GRWD1, GSPT1, GSTM3, GTF2B, GTF2F1, GTF2I, GTF3C2, GTPBP1, GTPBP4, GTPBP6, GTSE1, H1-0, H1-10, H1-2, H1-4, H2AC18, H2AC6, H2AZ2, H2BC13, H2BC3, H3C15, H4C1, HACD3, HADHA, HADHB, HAX1, HCCS, HDAC6, HDGF, HDLBP, HEATR1, HEATR3, HLA-C, HMGA1, HMGB1, HMGB2, HMGCR, HMGN1, HMGN2, HMGN4, HMGXB4, HMOX2, HNRNPA0, HNRNPA1, HNRNPA2B1, HNRNPA3, HNRNPC, HNRNPD, HNRNPF, HNRNPH1, HNRNPH2, HNRNPH3, HNRNPK, HNRNPL, HNRNPR, HNRNPU, HOXA5, HOXB6, HOXB9, HP1BP3, HPF1, HPRT1, HSD17B10, HSD17B11, HSD17B12, HSD17B4, HSDL2, HSP90AA1, HSP90AB1, HSPA1A, HSPA4L, HSPA5, HSPA9, HSPD1, HSPH1, HUWE1, IARS1, IBA57, IDH3B, IGF2BP1, IK, ILF3, ILKAP, IMMT, IMP3, INO80B, IPO4, IPO5, IPO7, IPO8, IPO9, IQCB1, IQGAP1, IRAK1, IRS4, ITPRIPL1, JRK, JUP, KCTD6, KHDRBS1, KHSRP, KIF22, KIF2A, KIF2C, KIFC1, KLHDC8B, KNOP1, KPNA2, KPNB1, KPRP, KRCC1, KRT1, LANCL1, LAPTM4B, LARP1, LARS1, LBR, LDHA, LETM1, LETMD1, LGALS3BP, LIN7C, LMAN1, LMNB1, LRPPRC, LRRC40, LRRC47, LRRC59, LSG1, LSM12, LTN1, LTV1, LUC7L, LUC7L2, LUC7L3, LYAR, LYPLA2, MACROH2A1, MACROH2A2, MAGED1, MAGOH, MAGT1, MAP4, MAP7, MAP7D1, MAP7D2, MAP7D3, MAP9, MAT2A, MATR3, MBOAT7, MCCC2, MCM10, MCM3, MCM5, MCMBP, MCTS1, MDK, MDN1, MED19, MELK, METTL2A, MFAP1, MGAT2, MICAL1, MKRN1, MKRN2, MLF2, MLST8, MOGS, MORF4L1, MORF4L2, MPG, MPHOSPH10, MPP1, MPV17L2, MRPL11, MRPL15, MRPL21, MRPL34, MRPL4, MRPL44, MRPL48, MRPL50, MRPL51, MRPL55, MRPL57, MRPS11, MRPS17, MRPS22, MRPS26, MRPS27, MRPS34, MRPS5, MRPS7, MT-ATP8, MTARC1, MTCH2, MTHFD1L, MTOR, MTPN, MTRFR, MVB12A, MYBBP1A, MYD88, MYH9, MYL6, MYO6, NAA10, NACA, NAF1, NAP1L1, NAP1L4, NASP, NAT10, NAT14, NCBP2AS2, NCOR1, NDC1, NDUFA5, NDUFB10, NDUFB4, NDUFB7, NEDD8, NEK1, NFX1, NIFK, NKAP, NKAPD1, NKRF, NME2, NOB1, NOC4L, NOL10, NOL12, NOL7, NOLC1, NOM1, NONO, NOP14, NOP2, NOP56, NOP58, NOP9, NOSIP, NPLOC4, NPM1, NSA2, NSRP1, NSUN2, NSUN5, NT5DC2, NTPCR, NUCLEOLIN, NUDC, NUDT16L1, NUDT21, NUFIP1, NUFIP2, NUMA1, NUMB, NUP155, NUP205, NUP42, NUP88, NUSAP1, ODR4, OPA1, OS9, PABPC1, PABPC4, PABPC4L, PABPN1, PALLD, PAM16, PARK7, PARP1, PARS2, PATZ1, PAX6, PCBP1, PCBP2, PCMT1, PDCD2L, PDE12, PDIA3, PEF1, PEG3, PES1, PEX11B, PEX16, PFDN2, PFN2, PGAM5, PGLS, PGRMC1, PGRMC2, PHB1, PHB2, PHF3, PHF6, PHF8, PHGDH, PIGG, PIGK, PINX1, PITX1, PJA2, PKM, PKN3, PLEKHA7, PLK1, PLPBP, PLRG1, PLS3, PLSCR1, PML, PNISR, PNN, PNO1, PNPLA6, POLR1D, POLR2B, POLRMT, POP1, PPFIA1, PPHLN1, PPIA, PPIB, PPIG, PPIH, PPIL1, PPIL2, PPIL4, PPM1B, PPM1G, PPP1CC, PPP2CA, PPP2R1A, PPP2R2A, PPP6C, PRC1, PRDX1, PRDX2, PRDX4, PRDX6, PREB, PRKAR1A, PRKDC, PRMT1, PRMT5, PROSER2, PRP4K, PRPF19, PRPF3, PRPF31, PRPF38A, PRPF38B, PRPF4, PRPF6, PRPF8, PRPS1, PRRC2A, PRRC2C, PSMA5, PSMA6, PSMA7, PSMB1, PSMB2, PSMB4, PSMC1, PSMC2, PSMC3, PSMC4, PSMC5, PSMC6, PSMD1, PSMD11, PSMD4, PSME3, PSME3IP1, PTBP1, PTBP3, PTDSS1, PTDSS2, PTGES3, PTPMT1, PTPN11, PUM1, RAB18, RAB21, RAB5C, RABL3, RABL6, RACK1, RAE1, RALY, RAN, RANBP1, RANBP2, RARS1, RAVER1, RBBP4, RBBP6, RBBP7, RBFA, RBIS, RBM14, RBM15, RBM15B, RBM17, RBM22, RBM25, RBM28, RBM39, RBM42, RBM6, RBMX, RBMX2, RCC1, RCC2, RCE1, RCHY1, RCN2, RDH11, RECQL4, REEP5, REEP6, RER1, RETREG3, RFC1, RFC2, RFC3, RFT1, RHBDD3, RIF1, RIOK1, RIOX2, RIPK1, RITA1, RNF114, RNF126, RNF138, RNF170, RNF5, RNH1, RNPEP, RNPS1, RO60, RP9, RPAP2, RPL10, RPL10A, RPL11, RPL12, RPL13, RPL13A, RPL14, RPL15, RPL17, RPL18, RPL18A, RPL19, RPL21, RPL22, RPL22L1, RPL23, RPL23A, RPL24, RPL26, RPL27, RPL27A, RPL28, RPL29, RPL3, RPL30, RPL31, RPL32, RPL34, RPL35, RPL35A, RPL36, RPL36AL, RPL37A, RPL38, RPL4, RPL5, RPL6, RPL7, RPL7A, RPL8, RPL9, RPLP0, RPLP1, RPLP2, RPN1, RPN2, RPP38, RPS10, RPS11, RPS12, RPS13, RPS14, RPS15, RPS15A, RPS16, RPS17, RPS18, RPS19, RPS19BP1, RPS2, RPS20, RPS23, RPS24, RPS25, RPS26, RPS27, RPS27A, RPS28, RPS29, RPS3, RPS3A, RPS4X, RPS5, RPS6, RPS7, RPS8, RPS9, RPUSD3, RRBP1, RRM2, RRP1, RRP12, RRP15, RRP1B, RRP36, RRP7A, RSBN1L, RSL1D1, RSRC2, RTCB, RTF2, RTKN, RTN3, RUVBL1, RUVBL2, RWDD2B, S100A9, SAAL1, SACK1H, SAFB, SAP30BP, SARNP, SART1, SAYSD1, SBSN, SCAMP2, SCAMP3, SCD, SCO2, SDE2, SDF2L1, SDF4, SDHA, SEC13, SEC16A, SEC22B, SEC24C, SEC61A1, SEL1L, SELENOS, SENP2, SERBP1, SERF2, SERPINB12, SF1, SF3A1, SF3B1, SF3B2, SF3B3, SF3B5, SFPQ, SFSWAP, SFXN4, SGPL1, SH3GL1, SIAH1, SIGMAR1, SKP1, SLC1A5, SLC20A2, SLC25A1, SLC25A10, SLC25A11, SLC25A13, SLC25A17, SLC25A22, SLC25A3, SLC25A4, SLC25A5, SLC25A6, SLC27A4, SLC30A7, SLC35B2, SLC35E1, SLC35F5, SLC35F6, SLC39A10, SLC39A14, SLC39A6, SLC3A2, SLC6A8, SLC7A1, SLC7A5, SLC7A6, SLF2, SLIRP, SLTM, SLU7, SLX9, SMAP1, SMARCA4, SMARCA5, SMC4, SMN1, SMNDC1, SMU1, SNIP1, SNRNP200, SNRNP27, SNRNP70, SNRPA1, SNRPB, SNRPD2, SNRPD3, SNW1, SON, SPCS2, SPINDOC, SPNS1, SPTLC1, SPTLC2, SPTY2D1, SQSTM1, SRBD1, SREK1, SREK1IP1, SRP14, SRP68, SRP9, SRPK1, SRPRA, SRPRB, SRRM1, SRRM2, SRSF1, SRSF10, SRSF11, SRSF3, SRSF6, SRSF7, SRSF9, SSR3, SSR4, SSRP1, STARD3NL, STAU1, STEEP1, STRAP, STT3A, STT3B, STUB1, STX17, SUB1, SUGP2, SUN2, SUPT16H, SURF4, SYMPK, SYNCRIP, TAF10, TAF15, TAF2, TAF6L, TAF8, TAGLN2, TAOK2, TARBP1, TARDBP, TBC1D15, TBL2, TCEAL4, TCEAL8, TCEANC2, TCF20, TCF25, TCP1, TECR, TELO2, TFAM, TFB2M, TFG, TGM3, THADA, THAP11, THEM6, THOC2, THOC3, THRAP3, TIMM13, TIMM23, TIMM29, TIMM50, TK1, TM9SF2, TM9SF3, TMA16, TMA7, TMCO1, TMED10, TMED9, TMEM106B, TMEM106C, TMEM161A, TMEM165, TMEM201, TMEM209, TMEM250, TMEM33, TMEM43, TMPO, TMT1A, TMTC3, TMX2, TNPO1, TNPO3, TNRC6A, TOP1, TOP2A, TOP2B, TPM3, TPR, TPX2, TRA2B, TRAFD1, TRAM1, TRIM28, TRIM32, TRIP6, TRIR, TRMT10C, TRMT112, TSG101, TSPAN6, TTC27, TTI1, TTYH3, TUBA1B, TUBA1C, TUBB, TUBB2B, TUBB4A, TUBB4B, TUBB6, TUBB8, TUBGCP2, TUBGCP4, TUFM, TUT4, TXN, TYK2, U2AF1, U2AF2, U2SURP, UBA1, UBAC2, UBAP2L, UBE3C, UBR5, UBTF, UBXN1, UCHL1, UFD1, UGGT1, UGT8, UNC50, UPF3B, UQCRH, USF2, USP9X, UTP14A, UTP20, UVSSA, VAPB, VBP1, VCP, VDAC1, VDAC2, VIM, VKORC1, VKORC1L1, WDR33, WDR45B, WDR59, WDR6, WFS1, WLS, XPO1, XPO4, XPO5, XPO6, XPO7, XPOT, XRCC6, XRN2, YBX1, YEATS4, YIF1B, YIPF3, YIPF4, YIPF5, YLPM1, YRDC, YTHDF1, YTHDF2, YWHAE, YWHAQ, YWHAZ, YY1, ZBTB21, ZC3H11A, ZC3H13, ZC3H14, ZC3H15, ZC3H4, ZC3HAV1, ZC3HAV1L, ZCCHC17, ZCCHC9, ZFC3H1, ZFPL1, ZFR, ZMAT2, ZMPSTE24, ZNF146, ZNF207, ZNF22, ZNF24, ZNF281, ZNF326, ZNF503, ZNF593, ZNF638, ZNF664, ZNF706, ZNF740, ZNF768, ZW10

Column: mmc13.xlsx-EGFP-CoV2-NSP3-GFPIP_result_of_CoV2-NSP3-CS
Caption: Supplementary Table S3
Genes (982): AAMP, ABCD3, ABCF1, ABHD12, ABHD18, ACSL3, ADAR, AHCY, AIFM1, AIMP1, AIP, AKAP17A, AKAP8, AKAP8L, ALDH18A1, ALDH7A1, ALG1, ALYREF, AMMECR1, ANKLE2, ANLN, AP3D1, APLP2, ARFGEF2, ARG1, ARHGEF2, ARL6IP4, ARL6IP5, ARMCX3, ARPC3, ARV1, ASPH, ATAD3A, ATG9A, ATM, ATOX1, ATP1A1, ATP2A2, ATP2C1, ATP5F1C, ATP5F1D, ATP5MC3, ATP5ME, ATP5MF, ATP5MG, ATP5MK, ATP5PD, ATP5PF, ATP5PO, ATP6V1H, ATR, ATXN2L, AURKA, AURKB, B3GAT3, BAG2, BCAP31, BCLAF1, BMS1, BOLA1, BOP1, BRD9, BRI3, BUB3, BUD13, BUD23, BUD31, BYSL, BZW2, C1QBP, C1orf35, C8orf33, CACTIN, CACYBP, CAD, CALML5, CAND1, CANX, CAPZA1, CAPZB, CARM1, CARS1, CASP14, CAT, CBX3, CBX4, CBX6, CCDC137, CCDC47, CCDC59, CCDC8, CCDC86, CCT4, CCT6A, CCT7, CCT8, CDC20, CDC42EP1, CDC5L, CDC7, CDC73, CDIPT, CDK12, CDK4, CDK5RAP3, CDKAL1, CDKN2AIP, CDS2, CENATAC, CEP170, CEPT1, CERS1, CERS2, CFAP97, CHCHD1, CHD1, CHEK1, CHERP, CHMP1A, CHPT1, CHTOP, CIP2A, CISD2, CKAP2, CKAP4, CLCC1, CLGN, CLK3, CLTA, CLTC, CMC4, CMTM6, CNIH4, CNN2, CNN3, COA5, COPA, COPB1, COPB2, COX17, COX4I1, COXFA4, CPOX, CPSF1, CPSF2, CPSF3, CPSF4, CPSF6, CPSF7, CPT1A, CRIPT, CRKL, CSE1L, CSK, CSRP2, CSTB, CSTF1, CTPS1, CWC22, CWC25, CWF19L2, CYP51A1, DARS1, DAZAP2, DCAF13, DCAF7, DCAF8, DCD, DCTPP1, DCUN1D5, DDB1, DDOST, DDX1, DDX17, DDX18, DDX20, DDX21, DDX41, DDX46, DDX49, DDX54, DDX56, DECR2, DEK, DERL1, DERL2, DFFA, DHCR7, DHRS7B, DHX15, DHX30, DHX35, DHX36, DHX37, DHX8, DHX9, DIMT1, DIPK1B, DIPK2A, DKC1, DNAAF5, DNAJA1, DNAJA2, DNAJB11, DNAJB2, DNAJB6, DNAJC10, DNAJC11, DNAJC7, DNTTIP2, DPM1, DRG1, DSC1, DSG1, DUSP11, DUT, DYNC1H1, DYNC1LI1, DYNC2I1, EBP, ECT2, EDF1, EEF1D, EEF1G, EEF2, EI24, EIF2B1, EIF2B3, EIF2B5, EIF3D, EIF5B, EIF6, ELAVL1, ELOA, ELOC, ELOF1, ELOVL1, EMD, ENKD1, ENO1, ENY2, EPB41L4B, EPB41L5, EPM2A, EPRS1, ERAL1, ERH, ERLIN2, ERP44, ESF1, ESS2, ESYT2, EVI5L, EXD2, EXOSC6, FADS2, FAF2, FAM120A, FAM161A, FAM32A, FANCD2, FANCI, FAR1, FARSB, FASN, FAU, FBL, FBXO22, FDFT1, FIP1L1, FIRRM, FKBP8, FLNA, FMR1, FN3KRP, FRG1, FSAF1, FUS, FXR1, FXR2, FYTTD1, GADD45GIP1, GALNT1, GART, GATA6, GCLM, GMPS, GNB1L, GNL3, GNL3L, GOLGA4, GOLT1B, GOSR2, GPATCH4, GPRASP2, GRB2, GSPT1, GSTM3, GTF2B, GTF2F1, GTF2I, GTF3C2, GTPBP1, GTPBP4, GTPBP6, GTSE1, H1-0, H1-10, H1-2, H1-4, H3C15, HACD3, HADHA, HADHB, HAX1, HDGF, HDLBP, HEATR1, HEATR3, HMGA1, HMGB2, HMGCR, HMGN1, HMGN2, HMGN4, HMGXB4, HMOX2, HNRNPA0, HNRNPH1, HNRNPH2, HNRNPL, HOXA5, HOXB6, HOXB9, HP1BP3, HPF1, HPRT1, HSD17B10, HSD17B11, HSD17B12, HSD17B4, HSDL2, HSP90AB1, HSPA4L, HSPBP1, HSPD1, HSPH1, HUWE1, IBA57, IDH3B, IGF2BP1, ILF3, IMMT, IMP3, IPO4, IPO7, IPO8, IPO9, IQCB1, IRAK1, IRS4, ITPRIPL1, JUP, KCTD6, KHDRBS1, KHSRP, KIF22, KIF2A, KIF2C, KIFC1, KLHDC8B, KNOP1, KPNA2, KPNB1, KPRP, KRT1, LANCL1, LARP1, LARS1, LBR, LETM1, LETMD1, LGALS3BP, LMAN1, LMNB1, LRPPRC, LRRC40, LRRC47, LRRC59, LSG1, LSM12, LTN1, LTV1, LUC7L, LUC7L2, LYAR, LYPLA2, MACROH2A1, MACROH2A2, MAGT1, MAP4, MAP7, MAP7D2, MAP7D3, MAP9, MAT2A, MBOAT7, MCCC2, MCM10, MCM5, MCMBP, MCTS1, MDK, MDN1, METTL2A, MFAP1, MGAT2, MICAL1, MKRN1, MKRN2, MLF2, MLST8, MORF4L1, MORF4L2, MPG, MPHOSPH10, MPP1, MRPL11, MRPL15, MRPL21, MRPL34, MRPL4, MRPL44, MRPL48, MRPL50, MRPL51, MRPL55, MRPS11, MRPS22, MRPS26, MRPS27, MRPS34, MRPS5, MRPS7, MTARC1, MTCH2, MTHFD1L, MTOR, MTRFR, MYBBP1A, MYD88, MYH9, MYL6, MYO6, NAA10, NAF1, NAP1L1, NAP1L4, NASP, NAT10, NAT14, NCBP2AS2, NCOR1, NDC1, NDUFA5, NDUFB10, NDUFB4, NDUFB7, NEK1, NFX1, NIFK, NKAP, NKAPD1, NOB1, NOC4L, NOL10, NOL7, NOLC1, NOM1, NONO, NOP14, NOP2, NOP56, NOP58, NOSIP, NPLOC4, NPM1, NSUN2, NSUN5, NT5DC2, NUCLEOLIN, NUDC, NUDT16L1, NUFIP1, NUFIP2, NUMB, NUP155, NUP205, NUP42, NUP88, NUSAP1, OPA1, OS9, OXA1L, PABPC4, PABPC4L, PABPN1, PALLD, PARP1, PARS2, PAX6, PCBP1, PCBP2, PCMT1, PDCD2L, PDE12, PEF1, PEG3, PES1, PEX11B, PEX16, PFDN2, PFN2, PGAM5, PGLS, PGRMC1, PGRMC2, PHB2, PHF3, PHF6, PHF8, PIGG, PIGK, PINX1, PKN3, PLEKHA7, PLK1, PLPBP, PLRG1, PLS3, PLSCR1, PNN, PNO1, PNPLA6, POLR1D, POLR2B, POLRMT, POP1, PPFIA1, PPHLN1, PPIG, PPIH, PPIL1, PPIL2, PPIL4, PPM1B, PPM1G, PPP1CC, PPP2R1A, PPP2R2A, PPP6C, PRC1, PRDX1, PREB, PRKDC, PRMT5, PRP4K, PRPF19, PRPF3, PRPF31, PRPF38A, PRPF38B, PRPF4, PRPF6, PRPF8, PRRC2A, PRRC2C, PSMA5, PSMA6, PSMB1, PSMB2, PSMB4, PSMC1, PSMC2, PSMC3, PSMC4, PSMC5, PSMD1, PSMD11, PSMD4, PTBP1, PTDSS1, PTDSS2, PTGES3, PTPMT1, PTPN11, PUM1, RAB18, RAB21, RAB5C, RABL3, RABL6, RACK1, RAE1, RALY, RAN, RANBP1, RARS1, RAVER1, RAVER2, RBBP4, RBBP6, RBBP7, RBFA, RBM14, RBM15, RBM15B, RBM17, RBM22, RBM25, RBM28, RBM42, RBM6, RBMX2, RCC1, RCC2, RCE1, RCHY1, RCN2, RDH11, RECQL4, REEP5, REEP6, RER1, RETREG3, RFC1, RFC2, RFC3, RFT1, RHBDD3, RIF1, RIOK1, RIOX2, RIPK1, RNF126, RNF138, RNF170, RNF5, RNH1, RNPEP, RNPS1, RO60, RPAP2, RPL10, RPL10A, RPL11, RPL12, RPL13, RPL14, RPL15, RPL18, RPL18A, RPL19, RPL21, RPL22, RPL22L1, RPL23, RPL23A, RPL27, RPL28, RPL29, RPL30, RPL31, RPL32, RPL34, RPL35, RPL35A, RPL36, RPL37A, RPL38, RPL4, RPL5, RPL6, RPL8, RPL9, RPLP1, RPLP2, RPN1, RPN2, RPP38, RPS11, RPS12, RPS13, RPS14, RPS15, RPS16, RPS17, RPS18, RPS19, RPS19BP1, RPS20, RPS23, RPS24, RPS25, RPS27, RPS28, RPS29, RPS3, RPS3A, RPS4X, RPS5, RPS6, RPS7, RPS8, RPS9, RPUSD3, RRBP1, RRP1, RRP12, RRP15, RRP1B, RRP36, RRP7A, RSBN1L, RSL1D1, RSRC2, RTCB, RTF2, RTKN, RTN3, RUVBL1, RUVBL2, RWDD2B, S100A9, SACK1H, SAFB, SAP30BP, SART1, SBSN, SCAMP2, SCAMP3, SCD, SCO2, SDE2, SDF2L1, SDF4, SDHA, SEC13, SEC16A, SEC22B, SEC24C, SEC61A1, SEL1L, SENP2, SERF2, SERPINB12, SF1, SF3A1, SF3B1, SF3B3, SF3B5, SFPQ, SFXN4, SGPL1, SH3GL1, SIAH1, SIGMAR1, SKP1, SLC16A1, SLC1A5, SLC20A2, SLC25A1, SLC25A10, SLC25A11, SLC25A13, SLC25A17, SLC25A22, SLC25A3, SLC25A4, SLC25A5, SLC25A6, SLC27A4, SLC30A7, SLC35B2, SLC35E1, SLC35F5, SLC39A10, SLC39A14, SLC39A6, SLC3A2, SLC7A1, SLC7A5, SLC7A6, SLF2, SLIRP, SLTM, SLU7, SLX9, SMAP1, SMARCA5, SMC4, SMNDC1, SMU1, SNIP1, SNRNP200, SNRPA1, SNRPD2, SNRPD3, SNW1, SON, SPCS2, SPINDOC, SPTLC1, SPTLC2, SPTY2D1, SRBD1, SREK1, SREK1IP1, SRP14, SRP68, SRPK1, SRPRA, SRPRB, SRRM1, SRSF1, SRSF10, SRSF7, SRSF9, SSR3, SSR4, SSRP1, STARD3NL, STAU1, STRAP, STT3B, STUB1, STX17, SUPT16H, SURF4, SYNCRIP, TAF10, TAF15, TAF2, TAF6L, TAGLN2, TAOK2, TARBP1, TBC1D15, TBL2, TCEAL4, TCEAL8, TCEANC2, TCF20, TCF25, TCP1, TECR, TELO2, TFAM, TFB2M, TGM3, THAP11, THEM6, THOC2, THOC3, THRAP3, TIMM13, TIMM23, TIMM29, TIMM50, TK1, TM9SF2, TMA16, TMA7, TMCO1, TMED10, TMED9, TMEM106B, TMEM106C, TMEM161A, TMEM165, TMEM201, TMEM209, TMEM250, TMPO, TMT1A, TMTC3, TMX2, TNPO1, TNPO3, TNRC6A, TOP1, TOP2A, TOP2B, TPR, TRAFD1, TRAM1, TRIM28, TRIM32, TRIP12, TRIR, TRMT10C, TSG101, TSPAN6, TTC27, TTYH3, TUBA1C, TUBB4A, TUBB6, TUBB8, TUBGCP2, TUBGCP4, TUFM, TUT4, TXN, TYK2, U2AF1, U2AF2, U2SURP, UBAP2L, UBE3C, UBR5, UBTF, UGGT1, UGT8, UNC50, UPF3B, USF2, USP9X, UTP14A, UTP20, VAPB, VBP1, VDAC1, VDAC2, VKORC1, VKORC1L1, WDR33, WDR59, WFS1, XPO1, XPO4, XPO5, XPO6, XPO7, XPOT, XRCC6, XRN2, YBX1, YEATS4, YIF1B, YIPF3, YIPF4, YIPF5, YRDC, YTHDF2, YWHAQ, YWHAZ, ZC3H11A, ZC3H13, ZC3H15, ZC3H4, ZC3HAV1, ZC3HAV1L, ZCCHC17, ZCCHC9, ZFC3H1, ZFPL1, ZFR, ZMAT2, ZMPSTE24, ZNF146, ZNF22, ZNF24, ZNF281, ZNF326, ZNF503, ZNF593, ZNF638, ZNF664, ZNF706, ZNF740, ZW10

Column: mmc13.xlsx-GO_genelist_of_EGFP-IP-Table_S3_GO_interactor-list_of_EGFP-IP
Caption: Supplementary Table S3
Genes (53): AGO2, ATG9A, AUP1, BRI3, BRIX1, CCNB1, CDK5RAP3, CERS1, CERS2, CHPT1, CLCC1, COPA, DERL1, DERL2, DNAAF5, DNAJC11, EBP, EI24, ERLEC1, GALNT1, GPHRB, HMOX2, HSPA4L, MTCH2, ODR4, PGRMC1, PIGG, PPP2CA, PRRC2C, PTDSS1, RABL3, RFT1, SAYSD1, SEL1L, SLC1A5, SLC30A7, SLC35E1, SLC39A6, SLC7A6, SPNS1, SPTLC2, TM9SF2, TMEM106C, TMT1A, TNPO3, TSPAN6, UNC50, VDAC1, VKORC1, WLS, YIPF3, YIPF4, YIPF5

Column: mmc13.xlsx-GO_genelist_of_EGFP-IP-GO_interactor-list_of_GFP-IP_1
Caption: Supplementary Table S3
Genes (32): ATP2A2, CHTOP, CLGN, CNIH4, DAZAP2, DCAF8, FXR1, FXR2, HUWE1, LTV1, MKRN1, MKRN2, NPLOC4, PABPC1, PABPC4, PABPN1, PLSCR1, PSMC2, PSMC6, RCHY1, REEP5, RPN1, RTN3, SIGMAR1, SLC39A14, SSR4, SURF4, TM9SF3, UBAC2, VDAC2, ZC3H11A, ZC3H14

Column: mmc13.xlsx-GO_genelist_of_EGFP-IP-GO_interactor-list_of_GFP-IP_3
Caption: Supplementary Table S3
Genes (39): AMFR, ATP1A1, CSDE1, CYC1, ERH, ERLIN2, EXOSC9, FMR1, GOLGA4, LGALS3BP, MIF, NCOA5, PSMA2, PSMB4, PSMB6, PSMC3, PSMC4, PSMC5, PSMD1, RBX1, RNF126, RNF5, RPL39, RPS27A, SCO2, SF3B5, SNRPA1, SNRPE, SQSTM1, SRSF7, TBL2, TRAFD1, TRAM1, TRMT1L, TSNARE1, TSPYL1, UBXN1, VCP, YTHDF2

Column: mmc13.xlsx-CoV2-NSP3_vs_previous_reports-Table_S3_CoV2-NSP3_interactors_vs_previous_reports
Caption: Supplementary Table S3
Genes (68): AGPAT2, AKTIP, ARL6IP5, ATF6, ATL1, AUP1, CANX, CCNB2, DERL1, DERL2, DNAJC11, DOCK4, ERLIN1, ERLIN2, ESPL1, ESYT2, EZR, FANCI, FKBP10, FMR1, FXR1, FXR2, G3BP1, GPBP1, GPHRB, GTSE1, HERPUD1, HOOK3, IMMT, ISG15, ITPRID2, KATNB1, LTN1, MAP7D3, MKRN2, MSMO1, MTCH2, NCSTN, PHB1, PHB2, RCHY1, RDX, RINT1, RPN2, RPS27A, RTN3, SEL1L, SLC27A4, SMPD4, SNX14, SNX25, STT3A, SURF4, THEM6, TMEM106B, TMEM131, TMEM43, UFL1, USP3, USP7, VDAC1, VDAC2, VMP1, WDR5, WLS, ZER1, ZNF691, ZW10

Column: mmc18.xlsx-significant_Genelist-Table_S8_Differentially_Expressed_Proteins
Caption: Supplementary Table S8
Genes (763): AACS, AASDH, ABAT, ABCB6, ABCC5, ABHD17B, ACAD10, ACAD8, ACD, ACOX3, ACSS2, ACTB, ACTR1B, ACTR3B, ACY1, ADAM10, ADAM17, ADAT2, ADNP2, AGFG2, AGGF1, AGO3, AIRIM, AKT1, ALG12, ALG8, ALKBH3, ALMS1, AMPH, AMZ2, ANK2, ANKRD13A, ANKRD27, ANKS6, AP1S2, AP5Z1, APBA2, APLP2, ARFGEF3, ARHGAP19, ARHGAP35, ARHGAP39, ARHGEF11, ARMC9, ARRB1, ASAH1, ASB6, ASCC1, ASCC2, ASF1A, ASNSD1, ATE1, ATF2, ATG101, ATG4C, ATP6V1D, ATP7A, AUP1, B3GAT3, B3GLCT, BAG1, BAK1, BCL10, BCR, BET1, BIN1, BLOC1S6, BORCS6, BPGM, BRD7, BRD9, BRMS1L, BRSK2, BTN2A1, C11orf68, C1orf122, C1orf52, C2CD5, CAAP1, CACUL1, CAPG, CARS2, CASTOR2, CCDC138, CCDC28A, CCDC71, CCDC85C, CCDC9, CCNC, CD59, CDC25C, CDC34, CDC42EP1, CDCA8, CDIN1, CDT1, CEP112, CEP290, CEPT1, CHDH, CHMP3, CHN1, CHP1, CIC, CKAP2, CKAP2L, CLK3, CLMN, CMC1, CMC2, CNIH4, CNOT6L, CNPY3, COBLL1, COL14A1, COL18A1, COMMD1, COMMD4, COMMD6, COQ8B, CORO1A, COX6A1, COX7A2L, COXFA4, CPTP, CRAT, CRBN, CRCP, CREB1, CREB5, CREG1, CRELD1, CROT, CTDSPL2, CTU1, CUEDC2, CYP20A1, DCAF10, DCAF16, DCP2, DCTN5, DDX59, DENND11, DENND4A, DENND4C, DENND5B, DEPDC1, DERA, DESI1, DESI2, DGUOK, DHX34, DHX35, DIPK2A, DNAJC16, DNAJC17, DNAJC6, DNASE2, DNM2, DNMBP, DNMT3A, DOLPP1, DOP1B, DPF1, DPH3, DPY30, DSC3, DUSP11, DUSP19, DYNC2LI1, E2F3, EAPP, EDEM3, EDRF1, EEF1D, EFNB1, EGFR, EIF4EBP1, ELAVL2, ELOVL5, ELP6, EMC10, EMC7, EML2, EN2, ENGASE, ENPP1, ENPP4, EOGT, EPB41L4B, EPHB4, EXD2, EYA4, F11R, FADS2, FAM117B, FAM133B, FAM193B, FAM241A, FAM76A, FANCA, FARS2, FAU, FBLIM1, FBLL1, FBXL18, FBXL3, FBXO3, FBXO42, FCHSD2, FGD1, FHIP1B, FHIP2A, FLII, FN1, FNBP1L, FOXO3, FOXP4, FOXRED1, FYTTD1, GABARAP, GALK2, GALNT7, GEMIN6, GEMIN8, GFER, GGA1, GGCX, GIPC3, GLMP, GLTP, GMEB1, GOLM1, GOSR1, GPAA1, GPATCH1, GPBP1, GPCPD1, GPN3, GPX1, GPX8, GSKIP, GTF2H1, GTF3A, GXYLT1, H2AC6, H3-7, H3C15, HACD2, HAGH, HAUS2, HDGFL3, HDIP1, HEATR1, HECTD3, HIRIP3, HJURP, HLA-A, HLCS, HMBOX1, HMGA1, HMGN2, HMGN3, HMGN5, HNRNPA1, HNRNPC, HOMER1, HOXA10, HOXC9, HPS6, HSBP1, HSF1, HSPA2, HSPE1-MOB4, HYKK, ICMT, IFRD2, IFT52, IGFBP2, IGSF3, INO80E, INTS15, INTS2, INTS6, INTS8, IPO13, IREB2, ISCA1, ISCU, ITGA5, ITGA6, ITGAV, ITPR1, JADE3, JAK1, JUN, KANK2, KAT8, KBTBD6, KCMF1, KDM2B, KIAA2013, KIF13B, KIF1B, KIF7, KIFAP3, KLHL11, KSR1, L3MBTL3, LAMB1, LAMB2, LAMTOR3, LASP1, LCMT2, LDAH, LDHC, LENG8, LETMD1, LGALS3, LIN37, LIN9, LMCD1, LONP2, LPCAT3, LRRC1, LRRC57, LRRC8C, LRRC8D, LSM6, M6PR, MAN1A1, MAN1B1, MANEAL, MAP3K20, MAP7D2, MAPK12, MAPKAPK2, MAPRE3, MAU2, MBIP, MBLAC2, MCM10, MCRIP2, MCRS1, MDK, MECR, MED10, MED13, MED13L, MED18, MED25, MED28, MED9, MEIS2, MELK, METTL5, MEX3A, MFF, MFN1, MICOS13, MID1IP1, MIDEAS, MIEF1, MKNK1, MLLT1, MLLT10, MLYCD, MNX1, MOCS2, MON1B, MPC1, MPHOSPH8, MRGBP, MRM1, MRPL27, MRPL30, MRPL51, MRPL52, MRPL55, MRPS12, MRPS15, MT-ND4, MTERF3, MTFMT, MTFR1L, MTM1, MVB12B, MYBL2, MYG1, MYL3, MYO10, MYO18A, MYO9B, N4BP2, NAA35, NAGLU, NAT1, NAT14, NCK2, NCOA6, NCOA7, NCOR2, NCR3LG1, NDOR1, NDUFA3, NDUFAF1, NDUFB1, NDUFB5, NDUFB6, NDUFS4, NEB, NECAP1, NEK3, NEK4, NET1, NF2, NFATC4, NFKB2, NKIRAS2, NLE1, NME4, NOL7, NOMO1, NOPCHAP1, NR2F2, NR3C1, NRBF2, NRDE2, NRF1, NSMCE1, NSMCE2, NSUN4, NT5C, NT5DC3, NUDT15, OCLN, OFD1, OGFOD3, ORMDL3, OSBPL10, OSBPL2, OTUD4, OTUD6B, OTUD7B, OXSM, PAK1IP1, PALS1, PANK3, PBX1, PBX2, PCBP2, PCGF1, PCGF6, PCIF1, PCLAF, PCYOX1L, PDCD7, PDE6D, PDK3, PDLIM3, PDP1, PDPK1, PEX6, PFAS, PFDN6, PFKFB2, PHACTR4, PHF14, PHKA1, PHKA2, PHKB, PHKG2, PHYH, PHYHD1, PI4K2A, PIGA, PIGG, PIK3R1, PIK3R2, PIMREG, PIP4P1, PKN3, PLCH1, PNMA2, PNPLA6, PODXL2, POLR3G, POLR3K, PON2, POU3F2, PPFIA3, PPFIBP1, PPIP5K1, PPM1H, PPP2CA, PPP4R1, PRKAB1, PRKAR1B, PRMT7, PRPF18, PRPF38A, PRR3, PSMC3IP, PSMD13, PTAR1, PTDSS2, PTPMT1, PTPN12, PTPN2, PTS, PURB, PVR, PXDN, PXK, PXMP2, QPCTL, R3HCC1L, RAB22A, RAB34, RAB3A, RAB3D, RAB3IP, RAB5B, RAB9B, RABAC1, RAD1, RAD54B, RALBP1, RALGAPA2, RAMAC, RAPGEF2, RASA1, RBL2, RBM15B, RBM38, RBP1, RBSN, RCE1, RDH13, REEP2, RELB, RERE, RFLNB, RFXAP, RGPD4, RMP64, RNASEL, RNF169, RNF170, RNF220, RNF5, RNF7, ROBO1, RP2, RPAIN, RPL10, RPL26, RPL26L1, RPL29, RPL34, RPL39, RPS10, RPS6KB1, RRBP1, RRN3, RSRC2, RTKN, RTN1, RUSF1, RXRB, SAMD1, SCAMP4, SCARB1, SCD, SCFD2, SCNM1, SCYL3, SDF4, SEC61A1, SEC62, SELENOT, SEPTIN10, SESTD1, SETD7, SFMBT1, SGO1, SH2D4A, SH3GL3, SHB, SHKBP1, SIKE1, SIMC1, SINHCAF, SIPA1, SIRT5, SIX4, SLAIN1, SLBP, SLC1A4, SLC25A19, SLC25A33, SLC30A1, SLC35F2, SLC37A4, SLC6A15, SLIT2, SLX4, SMARCA2, SNUPN, SNX12, SNX17, SNX30, SNX7, SNX8, SPATA20, SPCS3, SPG11, SPG7, SPINDOC, SPOUT1, SPRYD4, SQLE, SRFBP1, SRXN1, SSBP3, STAM2, STARD7, STAT2, STEAP3, STK3, STX16, STX18, STX6, STX7, SUN1, SUPT3H, SUPT4H1, SURF1, SURF2, SUV39H1, SYF2, SYNGR2, SZT2, TADA3, TAP1, TAX1BP3, TBC1D10A, TBL1Y, TEFM, TEX264, TFAP2A, TGFBRAP1, THEM4, THNSL1, THRAP3, TIGD5, TIMM17B, TLE5, TMED3, TMEM109, TMEM11, TMEM126A, TMEM161A, TMEM167A, TMEM177, TMEM201, TMEM245, TMEM259, TMEM41A, TMEM9, TMT1A, TMUB1, TNIK, TOM1L1, TOX4, TP53, TP53I3, TPD52L1, TPD52L2, TPPP3, TRADD, TRAPPC13, TRAPPC2L, TRIM11, TRIM37, TRIM56, TRIM9, TRIT1, TRMT13, TSEN34, TSEN54, TSPAN13, TTC13, TTC33, TTL, TTLL4, TTPAL, TTYH3, TUBA4A, TUBAL3, TUBB3, TUBGCP6, TWNK, TXNL4B, TYW1, UBE2B, UBE2E1, UBE2G2, UBE2V1, UBE3B, UBE3D, UBN1, UBTD2, UBXN6, UGT8, UNC119, UQCRQ, USF1, USP8, UTP3, UTRN, VAMP8, VARS2, VAV2, VEZT, VKORC1L1, VMA21, VPS26B, VRK3, VTI1B, WASL, WBP4, WDR13, WDR37, WDR45, WDR45B, WDR76, WDR91, WDSUB1, WRAP73, WWP2, YAE1, YBX3, YDJC, YIPF3, ZBED1, ZCCHC17, ZEB1, ZFAND5, ZFP62, ZFYVE21, ZKSCAN4, ZKSCAN8, ZMYM1, ZNF143, ZNF316, ZNF644, ZNF668, ZNF706, ZNF768, ZNHIT2, ZWINT, ZZEF1

Column: mmc11.xlsx-GO_genelist-Table_S1_GO_interactor-list_of_Flag-IP
Caption: Supplementary Table S1
Genes (162): ABLIM1, AKAP11, ALDH3A2, ALG13, ANKRD52, ARFGEF3, ARHGEF10, ASPM, B3GALT6, BRCA2, BTAF1, CAND2, CENPB, CEP78, CLNS1A, COG4, CSNK1D, DCAF5, DCAF8, DDB1, DICER1, DROSHA, ECD, EIF2AK3, EIF2B3, EIF2B5, EPB41L5, ESPL1, EVI5, EVI5L, FAM13B, FANCD2, FANCI, FARP2, GEMIN2, GPN3, HACD3, HADHA, HADHB, HEATR1, HOOK2, HSPA6, HTATSF1, HUWE1, INIP, INTS3, IPO11, IPO4, IPO5, IPO7, IPO9, JUN, KBTBD7, KIF13B, KPNB1, LARS2, LAS1L, LTN1, MAGED2, MAGED4, MAPK6, MCC, MCPH1, MEA1, MMS19, MRPL1, MRPL10, MRPL12, MRPL13, MRPL15, MRPL17, MRPL18, MRPL19, MRPL2, MRPL20, MRPL21, MRPL23, MRPL24, MRPL28, MRPL35, MRPL38, MRPL43, MRPL44, MRPL45, MRPL47, MRPL49, MRPL51, MRPL53, MRPL9, MRPS18C, MRPS21, MRPS30, MYO1B, NAP1L1, NAP1L4, NOC2L, NUP160, NUP43, NUP85, PASK, PDXDC1, PEX19, PJA1, PJA2, PPFIA3, PPM1G, PPP1R15A, PPP6R1, PPP6R3, PRKACA, PRKAR1A, PRKAR1B, RANBP6, RCN2, RPL24, SAAL1, SDAD1, SETDB1, SIRT1, SLC25A15, SLC27A2, SLC39A7, SLX4, STAG1, SYBU, SYNRG, TAB1, TAB3, TAF4, TARBP2, TBC1D15, TET2, THADA, TIMM8A, TIMM8B, TNPO1, TNPO2, TNPO3, TOMM20, TOMM22, TRIM26, TRIM37, TRIM44, TTC27, TTC33, TTI1, TUBB3, UBE2O, UBE2T, UBE4A, UBTF, USP15, USP34, VMP1, VPS13A, VPS16, VPS53, VPS8, WDR43, WDR75, XPOT, ZNG1A

Column: mmc11.xlsx-GO_genelist-GO_interactor-list_of_Flag-IP_1
Caption: Supplementary Table S1
Genes (50): ABCC1, ACAP2, ANKFY1, ATP2A2, CAMSAP3, CCDC43, COPRS, DR1, E2F7, EIF4B, FMR1, FXR1, FXR2, HDX, HOMER1, HOMER2, IPO8, JAK1, KATNA1, KCTD2, KCTD5, LMO7, MKRN2, MRPL27, NOL9, ODR4, OTUD4, PFKFB2, PFKFB3, PPM1B, PPP1R15B, PRMT5, PRPF31, PTS, RBM6, RCHY1, ROCK1, SENP3, SLITRK5, SPIN1, SPIN2B, SPIN3, SPTLC2, STK38, STK38L, TMEM43, TNRC6B, WDR77, ZBTB24, ZNF148

Column: mmc11.xlsx-GO_genelist-GO_interactor-list_of_Flag-IP_3
Caption: Supplementary Table S1
Genes (148): AMFR, ARL6IP6, ATF2, ATF6, ATF6B, ATP13A1, ATP1A1, ATP2C1, ATP6V0A1, AUP1, BAG2, BIRC5, BRIX1, BTN2A2, CAMLG, CDKAL1, CDKN2A, CHMP5, CHRNA5, CLASP2, CLCC1, CLK4, CMC2, CNIH4, CREB3L2, CREB5, CTC1, DDX31, DERL2, DHRS7, DHX38, DNAJB14, DNTTIP1, EBNA1BP2, ENTREP3, ERH, ERLEC1, ERLIN1, ERLIN2, FADS2, FAM8A1, FBXO31, FIZ1, FNDC3B, GPX8, GRAMD1A, GTSE1, HERPUD1, HS2ST1, HS6ST2, ITSN1, KATNBL1, KIF18B, KLHDC10, LCLAT1, LRRC8D, LRRC8E, LTAP1, MARK4, MGA, MIB1, MOB2, MYCBP, MYO1C, MYO6, NCOA5, NKX2-5, PABPC4L, PDE3B, PIGO, PPAN, PPP1CB, PTTG1, RBM18, RBX1, RDH10, RNF34, RPL10, RPL10A, RPL13, RPL13A, RPL14, RPL15, RPL17, RPL18, RPL19, RPL21, RPL27, RPL27A, RPL28, RPL3, RPL30, RPL32, RPL36A, RPL4, RPL7A, RPL8, RPP25, RPS6, RPS8, RRBP1, RRS1, RSBN1, RSL24D1, SEC63, SIGMAR1, SIL1, SLAIN2, SLC12A9, SLC27A4, SLC30A7, SLC38A2, SLC39A14, SNAP47, SNX14, SPIN4, SQLE, SREBF2, SUZ12, SYVN1, TAB2, TBL2, THEM6, TMEM131, TNFAIP1, TOM1, TRIM59, TSNARE1, TTN, UBA52, UBAC2, UBE2G2, UNC50, USP33, UTP15, WDR18, WLS, YIPF3, YIPF4, ZDBF2, ZKSCAN4, ZNF227, ZNF282, ZNF35, ZNF614, ZNF655, ZNF852, ZSCAN21

Column: mmc19.xlsx-multi-omics_of_CoV2-NSP3-Table_S9_Multi-omics_Integration_of_CoV2-NSP3
Caption: Supplementary Table S9
Genes (46): CHMP2B, CLCC1, CNIH4, DCAF5, DENND11, DR1, ECD, EIF4B, FANCD2, GPS1, HDGFL3, HEATR1, HTATSF1, IGSF3, IPO5, JAK1, JUN, KIF13B, MAGED2, MRPL27, NUP153, OTUD4, PABPC1, PABPC4, PCM1, PDXDC1, PHF14, PPFIA3, PPP2CA, PRKAR1B, PTPN12, PTS, RCHY1, REEP5, SLC35E1, SMC1A, SSBP3, SSR4, THRAP3, TM9SF3, TRIP12, TTC33, UBE2O, VDAC1, YIPF3, ZKSCAN8

Column: mmc19.xlsx-multi-omics_of_CoV1-NSP3-Table_S9_Multi-omics_Integration_of_CoV1-NSP3
Caption: Supplementary Table S9
Genes (71): ACTB, ANKFY1, ATF2, AUP1, BRSK2, CCDC43, CHTOP, CIC, CLASP2, CLCC1, CMC2, CREB5, DHRS7, DR1, EIF4B, EMC7, EMD, FADS2, GPN3, GPX8, H2AC6, HNRNPC, HOMER1, HUWE1, IGSF3, INTS2, ISCU, JAK1, KCTD5, KIDINS220, KLHL11, KTN1, MBLAC2, MIB1, NCOA7, NPM1, NUCLEOLIN, OTUD4, PABPC1, PABPC4, PFKFB2, PHF2, PI4K2A, PPFIBP1, PPP2CA, PRKAR1B, PTTG1, RABGEF1, RBM15B, RNF5, RPL10, RPL15, RPL18, RPL26, RPL34, RPS6, SLC6A15, SNX17, SPINDOC, SQLE, SSR4, STAM2, TFAP2A, TM9SF3, TRIP12, TSEN34, USP33, WDR45B, WDR77, ZKSCAN4, ZMYM4
